Paper: PMC5714194
Source: Rummagene, which extracts columns of genes from supplementary tables. Genes are given as human symbols even where the study used another organism, and not in the table's order.

Column: evx222.nxml--Ref_Codon
Caption: Forty novel mutations were detected across the five sequenced gas-1 MA lines (**table 2**)  gas-1 MA Line MutationsCCAGAGTCGTGCTTCGCAAAGGTGACACATCGTGATTGA
Genes (9): CAT FBN2 GCA GGT1 GLYAT MPG TBX1 TGM2 UGT8
